Paper: PMC12537489
Gene lists read by software from the paper's tables and supplementary files (Rummagene). Names were converted to human gene symbols, whatever the organism studied; row order is not kept.

Column: 41388_2025_3563_MOESM4_ESM.xlsx-RT-qPCR-Unnamed_0
Genes (6): ODC1, LDHA, CCNB1, CCNE1, SRM, CDC25A
